Gene lists read by software from the paper's tables and supplementary files (Rummagene). Names were converted to human gene symbols, whatever the organism studied; row order is not kept.

Genes (13): BCOR, RPS4X, ARSD, XKRX, KDM5C, PNPLA4, TXLNG, TGIF2LX, XG, OFD1, CASK, SOX3, AMELX
Column: CG-23-275_SD1.docx-1-X-linked
Caption: Supplementary material is available on the publisher’s website along with the published article

Paper: PMC9875541
